Paper: PMC9638783
Source: Rummagene, which extracts columns of genes from supplementary tables. Genes are given as human symbols even where the study used another organism, and not in the table's order.

Column: mmc8.csv--V1
Caption: ssGSEA based on microarray data from four normal intestinal tissues and four NEC neonates (**Table S7**)  Table S7. Markers of immune cells, related to Figure 7
Genes (766): ABAT ABCA1 ABCB1 ABCD1 ABHD3 ABTB1 ACADM ACAP1 ACP5 ACTG1 ACTN4 ACTR3 ADA2 ADAM12 ADAM28 ADAM8 ADAMTS12 ADAMTS3 ADCY9 ADGRE1 ADGRE3 ADRM1 AHCYL1 AHCYL2 AHNAK AHSA1 AICDA AIF1 AIM2 AKNA AKR7A3 AKT3 ALCAM ALDH1A2 ALDH3A2 ALDH9A1 ALOX15 AMPD2 AMT ANK1 ANKRD22 ANXA5 APOBEC3A APOL3 AQP3 AQP9 ARHGAP10 ARHGAP15 ARHGAP25 ARL1 ASB2 ASGR1 ASGR2 ATIC ATM ATP10D ATP5F1A ATP5F1B ATP5MG ATP6V1A ATP6V1B2 AXL B3GALNT1 B3GALT2 B3GAT1 BACH2 BASP1 BBS12 BCL11B BCL2 BCL2L1 BCL6 BIRC3 BIRC5 BLK BMI1 BRIP1 BST1 BST2 BTN2A2 BTN3A2 BTNL8 BZW2 C1GALT1C1 C1QB C1QC C1orf162 C1orf54 C2CD4A C2CD4B C3AR1 C5AR2 C5orf15 CA2 CALD1 CAMTA1 CAPG CAPZA1 CARD8 CASP3 CASP5 CASQ1 CAVIN2 CBX6 CCDC88A CCL1 CCL13 CCL14 CCL18 CCL20 CCL21 CCL23 CCL26 CCL3L1 CCL3L3 CCL4 CCL5 CCNA1 CCNA2 CCNB1 CCR2 CCR5 CCR7 CCR9 CCT6B CD101 CD109 CD14 CD151 CD160 CD180 CD19 CD1D CD2 CD200 CD207 CD209 CD22 CD27 CD300E CD300LB CD300LF CD302 CD33 CD36 CD37 CD38 CD3D CD3E CD3G CD4 CD40 CD47 CD48 CD52 CD53 CD55 CD59 CD6 CD63 CD68 CD69 CD7 CD70 CD72 CD79B CD83 CD84 CD86 CD8A CD96 CDA CDC25C CDC5L CDC7 CDH2 CDH3 CDHR1 CDK5 CDK5R1 CDKN3 CEACAM3 CEACAM8 CEBPA CENPF CETN3 CFHR3 CFL1 CFLAR CFP CHRM3 CHST12 CHST15 CLCN5 CLEC10A CLEC17A CLEC1A CLEC4A CLEC4C CLEC5A CLEC7A CLEC9A CLIC2 CLIC3 CLTB CMA1 CMKLR1 CNPY3 CNPY4 CNR1 CNR2 COL23A1 COL4A1 COL4A4 COL5A3 COX7A2L CPA3 CPM CR2 CREB1 CREB3L4 CREB5 CRTAM CRTC2 CRTC3 CRYBB1 CSE1L CSF1 CSF1R CSF2 CSF2RA CSF3R CSNK2A2 CSRP2 CSTA CSTB CTBS CTPS1 CTSD CTSG CTSS CTSZ CXCL1 CXCR1 CXCR2 CXCR4 CXCR6 CYBB CYLD CYP27A1 CYP27B1 CYRIA CYTH1 DAB1 DAB2 DACH1 DAPK1 DAPK2 DAPP1 DARS1 DAXX DAZAP2 DCAF12 DDX17 DDX55 DEPDC5 DGKH DHFR DLC1 DLEU7 DLL4 DNAJC12 DOC2B DOCK9 DPP4 DPYD DRC2 DUSP14 DUSP2 DUSP6 DYNLL1 DYRK2 EGR3 EIF1 EIF3M EIF4A1 ELMO2 ELMOD3 EMP1 EMP3 ENC1 ENG ENPP1 ENTPD5 ERBB3 ESCO2 ETS1 EVI5 EXO1 EXOC6 EXOSC9 EZH2 F11R F12 F13A1 FABP1 FABP5 FADD FASLG FBXO30 FCAR FCER1A FCER1G FCGR1A FCGR2A FCGR2B FCGR2C FCGR3A FCGR3B FCN1 FCRL1 FCRL2 FCRL3 FCRL4 FCRL5 FCRL6 FCRLA FERMT3 FES FFAR2 FGF18 FGF2 FGF7 FKBP4 FLT3LG FN1 FOSB FOSL1 FOXP3 FPR1 FPR2 FRAT2 FRMD4A FST FSTL1 FTL FUCA1 FURIN FUT4 FUT5 FYN FZD2 FZR1 GAB3 GABARAP GASK1B GATA2 GATA3 GATM GBP3 GDE1 GEMIN6 GFPT2 GIPR GLIPR1 GLS2 GLUD1 GM2A GMPR GNAI1 GNG7 GNLY GPR137B GPR18 GPR183 GPR25 GPR27 GPR65 GPRC5C GPSM3 GPT2 GPX1 GRB2 GREM2 GRIN1 GSS GSTA4 GUSB GZMA GZMH GZMK GZMM HAL HAPLN3 HAVCR1 HDAC9 HDC HDGFL2 HELLS HEY1 HIGD1A HIVEP2 HK3 HLA-DMB HLA-DOB HLA-DPA1 HLA-DPB1 HLA-DQA1 HLA-DQA2 HLA-E HNMT HOXA1 HRH1 HS2ST1 HS3ST1 HSD11B1 HSPA4 HSPA6 HSPB6 HTR2B HUNK HVCN1 IARS1 ICAM2 ICAM3 IDH3A IFI16 IFITM2 IFT80 IGF1 IGF2 IGFBP5 IGSF6 IKZF1 IL10RB IL12A IL17A IL17C IL17F IL17RA IL17RC IL17RE IL18BP IL1RN IL21R IL23A IL26 IL2RB IL32 IL34 IL3RA IL4R IL5RA ILDR1 INKA2 INPP5F IRAG2 IRF1 ISM2 ITGA2B ITGA4 ITGA9 ITGAL ITGAM ITGB1 ITGB2 ITGB4 ITIH2 ITK IVNS1ABP KANK2 KDM4C KIF11 KIR2DL1 KIR2DL2 KIR2DL3 KIR2DS1 KIR2DS2 KIR2DS4 KIR2DS5 KIR3DL1 KIR3DL2 KIRREL3 KLF5 KLHL21 KLHL7 KLRC1 KLRF1 KLRG1 KNTC1 KRT23 KRT80 KRT86 L1CAM LAIR2 LAMC1 LAMP2 LAMP3 LCK LCORL LDB3 LGALS1 LGMN LILRA5 LILRB5 LIME1 LIPA LMNB1 LONRF3 LRP1 LRRC32 LRRC42 LSP1 LST1 LTC4S LTK MAGED1 MAK MAN1B1 MAPK7 MARCKSL1 MARCO MBP MC5R MDH1 METRNL METTL21A MFAP3L MGAM MICA MICAL3 MICB MINPP1 MLST8 MMD MMP12 MMP15 MMP25 MNDA MOCOS MPL MPZL1 MRC1 MS4A1 MS4A2 MS4A6A MSRB1 MYC MYL6B NAA16 NCAM1 NCF1 NCOA4 NCR1 NCR2 NDUFB9 NEFL NFATC2IP NFKBIA NIBAN3 NKG7 NME8 NOL11 NOS2 NOTCH3 NPL NR4A3 NRP1 NRP2 NTRK1 NUCB2 NUF2 OFD1 OGT OSBPL1A P2RX5 P2RY10 P2RY14 PARVG PDCD1 PDCD1LG2 PDCD6 PDE4B PDE6C PDGFRL PDIA4 PDPN PELO PGGHG PHLDA1 PHRF1 PIK3IP1 PILRA PKD2L2 PKM PLA2G4A PLAU PLEK PNOC PNPLA6 PORCN PQBP1 PRC1 PRDX1 PROK2 PRSS23 PSAP PSAT1 PSMC4 PTGDR2 PTGER2 PTGES2 PTGIR PTGS1 PTGS2 PTRH2 RAB1A RAB27B RAB38 RAE1 RAET1E RALB RARA RBMS3 RCSD1 RDX REPS1 RETNLB RETREG1 RGS1 RGS16 RHOA RNASE2 RNASE3 RNF125 RNF128 RNF141 RPL37A RPS24 RPS7 RPS9 RRAGD RRP12 RTKN2 RUBCN RUNX2 RYR1 S100A12 S100A4 S100A8 S100A9 SAMSN1 SAV1 SCG2 SDCBP SEC14L1 SELE SELL SELP SERTAD2 SETD7 SFXN3 SH2D6 SH3KBP1 SIGLEC1 SIGLEC10 SIGLEC14 SIGLEC5 SIGLEC6 SIGLEC7 SIGLEC8 SIGLEC9 SIK1 SIRPA SIRPG SIT1 SKAP1 SLA SLAMF9 SLC15A3 SLC18A2 SLC25A37 SLC35B3 SLC6A4 SLC7A7 SMAD4 SMCO4 SNURF SORL1 SOX5 SP100 SPCS3 SPIB SPP1 SRA1 ST3GAL6 ST8SIA4 STAB1 STAC STAP1 STAT5A STAT5B STEAP4 STX4 SYNM TACSTD2 TAGAP TAL1 TBX21 TCL1A TEX264 TFEC THBD THUMPD2 TIGIT TIMM13 TIPIN TLR8 TLR9 TMBIM6 TMED2 TMPRSS3 TNFAIP2 TNFRSF10C TNFRSF11A TNFRSF17 TNFRSF1A TNFRSF6B TNFSF14 TNIP2 TOGARAM2 TOX4 TPK1 TRADD TRAF1 TRAF3IP2 TRAT1 TREM1 TREM2 TREML1 TREML4 TRIB2 TSLP TXNIP TYRO3 UBA52 UBASH3A UBD ULBP1 UPK3A UPP1 UQCRB USP9Y VCAM1 VIM VNN1 VNN2 WIPF1 WNT5B XPO6 XRCC6 YBX2 ZAP70 ZCCHC2 ZCRB1 ZEB2

Column: mmc2.xlsx-Marker-Symbol
Caption: set enrichment analysis (ssGSEA) based on transcriptional expression values of markers genes for ferroptosis (**Table S1**)  Table S1. Ferroptosis related Genes, related to Figures 1 and 3
Genes (104): ACSF2 AGPAT3 ALB ALOX12 ALOX15 ALOX5 ANGPTL7 ARRDC3 ASNS ATF3 ATF4 ATP5MC3 ATP6V1G2 AURKA BNIP3 CAPG CBS CEBPG CHAC1 CXCL2 DDIT3 DDIT4 DRD4 DRD5 DUSP1 EIF2AK4 EIF2S1 ELAVL1 FTH1 FTL GABPB1 GDF15 GPT2 GPX2 GPX4 HAMP HAVCR1 HBA1 HERPUD1 HIC1 HMGB1 HMOX1 HNF4A HSD17B11 HSPB1 IL33 IL6 IREB2 JDP2 KLHL24 LURAP1L MAFG MAP3K5 MAPK14 MT3 NCF2 NFE2L2 NGB NNMT NOS2 OXSR1 PCK2 PLIN4 PRDX1 PSAT1 PTGS2 RELA RGS4 RIPK1 RPL8 RRM2 SELENOS SESN2 SETD1B SLC1A4 SLC2A1 SLC2A12 SLC2A14 SLC2A3 SLC2A6 SLC2A8 SLC3A2 SLC40A1 SLC7A11 SLC7A5 SP1 SRXN1 STEAP3 STMN1 TF TFAP2C TFRC TRIB3 TSC22D3 TUBE1 TXNIP TXNRD1 UBC VEGFA VLDLR XBP1 YWHAE ZFP69B ZNF419

Column: mmc2.xlsx-Driver-Symbol
Caption: set enrichment analysis (ssGSEA) based on transcriptional expression values of markers genes for ferroptosis (**Table S1**)  Table S1. Ferroptosis related Genes, related to Figures 1 and 3
Genes (104): ABCC1 ACO1 ACSF2 ACSL4 ACVR1B ALOX12 ALOX12B ALOX15 ALOX15B ALOX5 ALOXE3 ANO6 ATF3 ATG13 ATG16L1 ATG3 ATG4D ATG5 ATG7 ATM ATP5MC3 BACH1 BAP1 BECN1 BID CARS1 CDKN2A CDO1 CHAC1 CS CYBB DNAJB6 DPP4 DUOX1 DUOX2 EGFR EGLN2 ELAVL1 EMC2 EPAS1 FBXW7 FLT3 G6PD GABARAPL1 GABARAPL2 GLS2 GOT1 HIF1A HILPDA HMGB1 HMOX1 HRAS IDH1 IFNG IREB2 KEAP1 KRAS LONP1 LPCAT3 LPIN1 MAP1LC3A MAPK1 MAPK14 MAPK3 MAPK8 MAPK9 MIOX MTDH MYB NCOA4 NOX1 NOX3 NOX4 NOX5 NRAS PANX1 PEBP1 PGD PHKG2 PIK3CA PRKAA1 PRKAA2 RPL8 SAT1 SCP2 SIRT1 SLC1A5 SLC38A1 SNX4 SOCS1 TF TFR2 TFRC TGFBR1 TLR4 TNFAIP3 TP53 ULK1 ULK2 VDAC2 WIPI1 WIPI2 YY1AP1 ZEB1

Column: mmc2.xlsx-Suppressor-Symbol
Caption: set enrichment analysis (ssGSEA) based on transcriptional expression values of markers genes for ferroptosis (**Table S1**)  Table S1. Ferroptosis related Genes, related to Figures 1 and 3
Genes (61): ACSL3 AIFM2 AKR1C1 AKR1C2 AKR1C3 ATF4 BMAL1 BRD4 CA9 CAV1 CBS CD44 CDKN1A CHMP5 CHMP6 CISD1 CISD2 ENPP2 FADS2 FANCD2 FH FTH1 FTMT GCH1 GCLC GPX4 HELLS HIF1A HMOX1 HSF1 HSPA5 HSPB1 ISCU JUN LAMP2 MT1G MTOR MUC1 NF2 NFE2L2 NFS1 NQO1 OTUB1 PLIN2 PML PRDX6 PROM2 RB1 SCD SESN2 SLC3A2 SLC40A1 SLC7A11 SQSTM1 SRC STAT3 TMBIM4 TP53 TP63 VDAC2 ZFP36

Column: mmc3.csv--Unnamed_0
Caption: upregulated genes and 1032 downregulated genes (|logFC| > 1, p< 0.05; Figure 3A and **Table S2**)  Table S2. NEC DEGs, related to Figures 3, 6, 7, and 8
Genes (1540): A1CF AADAC ABCA1 ABCA5 ABCB1 ABCC2 ABCG2 ABCG5 ABCG8 ABHD11 ABHD3 ABHD6 ABL2 ABLIM1 ABO ACACB ACE ACE2 ACKR4 ACO2 ACOT11 ACOX1 ACOX2 ACSF2 ACSL1 ACSL4 ACSL5 ACSM3 ACSS2 ACTR3C ACVR1C ACY3 ADAM12 ADAM17 ADAM8 ADAMTS1 ADAMTS4 ADAMTS9 ADGRE1 ADGRE2 ADGRE3 ADGRF5 ADGRG3 ADGRG4 ADGRG7 ADGRL3 ADGRL4 ADH1C ADH6 ADM ADTRP AFDN AFP AGMAT AGMO AGPAT2 AGR2 AGR3 AGT AGTPBP1 AGTRAP AGXT2 AIG1 AKAP1 AKAP19 AKAP5 AKR1B10 AKR1C3 AKR7A3 AKR7L ALDH3A2 ALDH5A1 ALDOB ALOX5 ALOX5AP ALPI ALPL AMN AMOT AMPD3 ANGPT2 ANGPTL1 ANK3 ANKEF1 ANKH ANKMY2 ANKRD22 ANKRD40CL ANKS4B ANO5 ANO9 ANPEP ANXA13 ANXA4 AOC1 AOX1 AP1M2 APBB1IP APOA1 APOA4 APOB APOBEC1 APOBEC2 APOC3 APOL6 AQP1 AQP11 AQP3 AQP7 AQP9 AREG ARG1 ARHGAP30 ARHGAP32 ARHGEF28 ARHGEF38 ARID5A ARL14 ARL4A ARRB2 ARSL ASAP1 ASPA ASS1 ATOH1 ATP10B ATP13A3 ATP13A4 ATP1A1 ATP1A2 ATP1B1 ATP2C2 ATP8A1 ATP8B1 ATRN AVPI1 AZGP1 B3GALT2 B3GALT5 B3GNT3 B3GNT7 B4GALNT2 BAIAP2L1 BAIAP2L2 BAMBI BASP1 BCAS1 BCAT1 BCKDHB BCL2A1 BCL2L14 BCL2L15 BCL6 BCO1 BDH1 BDH2 BDKRB1 BEST1 BGN BICC1 BIN2 BKGD BLNK BMP3 BMP5 BNIP5 BPI BPNT1 BRINP1 BRINP3 BTNL3 C11orf96 C17orf78 C1R C1orf115 C1orf116 C1orf162 C1orf210 C2orf15 C3AR1 C3orf52 C4orf33 C5 C5AR1 C5AR2 C5orf63 C6orf132 C6orf136 C8G C9orf152 C9orf72 CA12 CA13 CA7 CA8 CACNA1D CALML4 CAMK2N1 CAMSAP3 CAPG CAPN13 CAPN5 CAPN6 CAPN9 CASK CASP1 CASP5 CASP6 CASZ1 CBLC CBR1 CCDC125 CCDC25 CCDC68 CCDC71L CCL2 CCL20 CCL24 CCL25 CCL28 CCL3 CCL4 CCL7 CCL8 CCN1 CCN4 CCNG1 CCR1 CCRL2 CCSER1 CD109 CD14 CD160 CD163 CD163L1 CD177 CD2AP CD300A CD300E CD53 CD55 CD86 CD93 CDA CDC42SE1 CDC50B CDCA7 CDCP1 CDH1 CDH17 CDH19 CDHR1 CDHR2 CDHR3 CDHR5 CDK14 CDK18 CDKN2B CDS1 CDX1 CDX2 CEACAM20 CEACAM3 CEACAM5 CEACAM6 CEBPB CEL CEMIP CENPV CEP170 CERS6 CES2 CES3 CFAP69 CFD CFP CFTR CGN CH25H CHDH CHGA CHGB CHI3L1 CHKA CHMP4C CHN2 CHP2 CHPT1 CHRDL2 CHRNA7 CHST11 CHST15 CHST5 CIB2 CIDEB CISD1 CLCA1 CLDN15 CLDN2 CLDN3 CLDN4 CLDN7 CLEC12A CLEC4A CLEC4D CLEC4E CLEC5A CLEC7A CLIC5 CLMN CLRN3 CLYBL CMBL CMTM4 CMTM8 CNDP2 CNGA1 CNKSR1 CNN2 CNTNAP1 COBL COBLL1 COL6A5 CORO2A CP CPA2 CPA3 CPM CPNE4 CPO CPS1 CR1 CR2 CRACD CRACR2A CREB3L3 CROT CRYL1 CSF2RA CSF2RB CSF3 CSF3R CSGALNACT2 CSRNP1 CST7 CSTA CTH CTHRC1 CTSE CTSG CTSL CUBN CXADR CXCL1 CXCL14 CXCL2 CXCL3 CXCL5 CXCL6 CXCL8 CXCR1 CXCR2 CYB5A CYBB CYP1B1 CYP27A1 CYP2B6 CYP2C18 CYP2C19 CYP2C9 CYP2J2 CYP2S1 CYP3A4 CYP3A5 CYP4F11 CYP4F12 CYP4F2 CYP4V2 CYP7B1 CYTH4 DAB1 DACH1 DCAF11 DCUN1D3 DDC DDIT4 DDR1 DEFA5 DEFA6 DENND1B DENND3 DENND5A DENND5B DEPDC1B DEPDC7 DEPTOR DGAT1 DHRS1 DHRS11 DMBT1 DNAJB1 DNASE1 DNASE1L3 DNMBP DNPH1 DOCK4 DOK3 DOK4 DOLPP1 DPEP1 DPP4 DQX1 DRAM1 DSE DSG2 DSP DUSP4 DYNLT5 DYRK3 DYSF EBP EDN3 EFNA1 EGFL6 EGR2 EGR3 EHF EHHADH ELAPOR1 ELF3 ELL2 ELL3 ELOVL7 EMB EMILIN2 EMP1 ENPEP ENPP1 ENPP3 ENPP7 ENTPD5 EPB41L4B EPCAM EPHA1 EPHA7 EPHX2 EPS8L2 EPS8L3 EPSTI1 ERAP2 ERBB2 ERBB3 EREG ERI2 ERMP1 ERN2 ESCO2 ESRP1 ESRP2 ESRRG ETFDH ETV5 EVI2A EVI2B EXOSC4 EXPH5 EZR F10 F13B F2RL1 F5 FAAH FABP2 FABP4 FABP6 FADS1 FAHD1 FAM135A FAM13A FAM177B FAM20A FAM216B FAM221A FAM3B FAM3C FAM3D FANCF FAP FAT1 FAXDC2 FBP1 FBXL13 FCAR FCER1G FCGBP FCGR2A FCGR2B FCGR3A FCN1 FCN3 FCRL3 FER1L6 FERMT1 FERMT3 FFAR2 FFAR3 FGB FGF5 FGF7 FGF9 FGFR4 FGL2 FGR FHDC1 FHIP1A FKBP10 FLOT1 FLRT3 FLT1 FLVCR1 FMNL1 FMO1 FMO4 FMO5 FN3K FOXA1 FPR1 FPR2 FRK FSIP2 FSTL3 FUT2 FUT3 FUT6 FXYD3 FZD5 G0S2 G6PC1 G6PD GABRA2 GABRB2 GABRE GALE GALM GALNT12 GALNT15 GALNT3 GALNT5 GALNT7 GALNT8 GAPT GAREM1 GAS1 GATA4 GATA6 GATM GBA3 GBP3 GC GCA GCG GCNT1 GCNT3 GCNT4 GDA GDPD2 GDPD3 GFPT2 GGT6 GIP GIPC2 GJA5 GLIS3 GLOD5 GLP2R GLS GLT1D1 GMDS GMFG GNA11 GNA15 GOLIM4 GOLT1A GP2 GPA33 GPCPD1 GPD1 GPD1L GPR132 GPR141 GPR15LG GPR176 GPR39 GPR63 GPR65 GPR84 GPSM2 GPSM3 GPX2 GPX8 GRAMD1A GRAMD1B GRAMD1C GRAMD2A GRAMD2B GREM1 GRHL2 GRIA4 GRTP1 GSDMB GSDME GSKIP GSTA1 GSTA2 GSTM5 GUCA2A GUCA2B GUCY2C GXYLT2 GYG1 H1-1 HAAO HABP2 HADH HAPLN1 HAS2 HBEGF HCAR2 HCAR3 HCK HCLS1 HCST HDHD3 HEBP1 HECTD3 HEPACAM2 HEPH HGD HGF HHIP HHLA2 HID1 HIF1A HILPDA HIP1 HK2 HK3 HKDC1 HLF HMGCS2 HMOX1 HNF1A HNF1B HNF4A HNF4G HOMER1 HOOK1 HP HPGD HPGDS HPR HPSE HSD11B1 HSD11B2 HSD17B2 HSD3B1 HSD3B2 HSPA6 HTR1D HTR2A HTR4 HYKK ICAM1 ICAM3 ID1 IDNK IER3 IFIT3 IFITM2 IFNLR1 IGF2BP1 IGSF6 IHH IKBIP IL10 IL11 IL13RA2 IL17RA IL17RB IL17RE IL18R1 IL18RAP IL1A IL1B IL1R1 IL1R2 IL1RAP IL1RN IL22RA1 IL24 IL3RA IL6 IL7 INAVA INHBA INPP5J IRAK2 IRAK3 IRF6 ISX ITGA5 ITGA6 ITGA8 ITGAM ITGAX ITGB2 ITGB3 ITGB4 ITGB6 ITLN1 ITLN2 ITPK1 ITPR3 ITPRIP IVNS1ABP IYD JUNB JUP KCNAB2 KCNE4 KCNJ13 KCNJ15 KCNJ16 KCNJ2 KCNJ3 KCNK5 KDR KHK KIAA1671 KIF13B KIF16B KIRREL1 KIT KLC4 KLF5 KLHL2 KLHL5 KNG1 KRT18 KRT19 KRT20 KRT23 KRT8 KYNU LAD1 LAIR1 LAMA1 LAMC2 LAPTM5 LCP1 LCP2 LCT LEAP2 LETMD1 LGALS2 LGALS3 LGALS3BP LGALS4 LGR4 LGR5 LHPP LIF LILRA1 LILRA2 LILRA5 LILRA6 LILRB1 LILRB2 LILRB4 LIMA1 LIMK2 LIPH LIPN LITAF LLGL2 LMBRD2 LMCD1 LMO3 LMO7 LNX1 LNX2 LOX LPCAT1 LPCAT3 LPGAT1 LRAT LRATD1 LRG1 LRP5 LRRC1 LRRC19 LRRC25 LRRC31 LRRC66 LRRC75A LRRK2 LRRN1 LSR LST1 LTBP1 LY96 LYN MACC1 MACIR MAF MAFB MAFF MAGI3 MAL2 MALL MAMDC2 MAMDC4 MAOA MAOB MAP3K13 MAP3K21 MAP3K8 MAP4K4 MAP7 MAPK13 MARCO MARVELD2 MARVELD3 MBOAT1 MCEMP1 MCOLN3 MCTP1 MEDAG MEFV MEGF9 MELTF MEP1A MEP1B MFSD2A MFSD6 MGAM2 MGAT4A MIA2 MILR1 MISP MLKL MLLT3 MLPH MLXIPL MME MMEL1 MMP1 MMP14 MMP15 MMP19 MMP2 MMP25 MMP8 MMP9 MNDA MOB3B MOGAT2 MOGAT3 MPC2 MPP7 MPV17L MRAP2 MRO MS4A10 MS4A2 MS4A3 MS4A4A MS4A8 MSC MSMO1 MSN MSR1 MST1 MST1R MTARC2 MTF1 MTMR11 MTTP MTUS1 MUC12 MUC13 MUC17 MUC2 MYB MYH14 MYO15B MYO1A MYO1D MYO1F MYO1G MYO5B MYO5C MYO6 MYO7B MYORG MYRF MYRFL NAAA NAALADL1 NAALADL2 NAIP NAMPT NAPEPLD NAT2 NAT8 NBN NCF2 NCF4 NCKAP5 NCMAP NDFIP2 NDNF NEDD4L NEO1 NET1 NEUROD1 NFE2 NFIL3 NFKB2 NFKBIA NFKBIZ NGEF NHERF4 NHSL1 NHSL3 NINJ1 NIPAL1 NIPSNAP1 NLRC4 NLRP12 NLRP3 NLRP6 NNMT NOD2 NOSTRIN NOX1 NOX4 NPC1L1 NPL NPNT NPY NR0B2 NR1H4 NR1I2 NR3C2 NR4A1 NR4A2 NR4A3 NR5A2 NRIP3 NT5DC1 NT5E NTN4 NTS NUDT12 NUDT7 NXPE1 NXPE2 OAS1 OAT OCIAD2 ODAM OGFRL1 OGG1 OLAH OLFM3 OLFM4 OLFML2B OLR1 ORM1 OSBP2 OSM OSMR OSR2 OTC OTUD1 OVOL1 OXER1 OXNAD1 P2RY4 P4HA1 P4HA3 PADI4 PAFAH2 PALS1 PANK1 PANX1 PAPPA PAQR5 PAQR8 PARD6B PARP3 PARVG PATJ PBLD PCBP3 PCK1 PCK2 PCLO PCSK1 PCSK5 PDCD4 PDE4B PDK2 PDPN PDZK1IP1 PDZRN4 PECR PEPD PERP PFKFB3 PGAP2 PGCKA1 PHLDA1 PHLDB2 PHLPP2 PHYHIPL PIGR PIGZ PIK3AP1 PIK3C2G PIK3R5 PILRA PIP5K1B PIPOX PKIB PKLR PKP2 PLA2G10 PLA2G12B PLA2G2A PLA2G7 PLAAT2 PLAGL2 PLAU PLAUR PLB1 PLCB3 PLCB4 PLCH1 PLD1 PLEK PLEK2 PLEKHA5 PLEKHA6 PLEKHA7 PLEKHG6 PLEKHH1 PLEKHS1 PLK3 PLLP PLS1 PLTP PLXNC1 PMFBP1 PNPLA1 PNPLA8 POF1B PON3 POPDC3 PPARA PPARGC1A PPBP PPFIBP2 PPIP5K1 PPM1N PPP1R14D PPP1R15A PPP1R1B PRELID2 PREX1 PRKCZ PRKG2 PRLR PROK2 PROM1 PRR15 PRR15L PRR5L PRRG4 PRRX1 PRSS2 PRSS3 PRSS8 PSMB9 PSME2 PSPH PSTPIP2 PTCH1 PTGES PTGIS PTGR1 PTGR2 PTGS2 PTPN12 PTPN3 PTPRC PTPRF PTPRH PTPRK PTPRR PTX3 PUS10 PXDN PXMP2 PYGL QPCT QPRT RAB11FIP1 RAB13 RAB17 RAB25 RAB27B RAB31 RAB3IP RABGAP1L RAC2 RAI14 RALGPS1 RAP1GAP RAPGEFL1 RASEF RASGRP4 RASSF2 RASSF6 RASSF8 RAVER2 RBM47 RBMS1 RBP2 RBP7 RCN3 REC8 REEP6 REG1A REG1B REG3A REG3G REG4 REP15 RETN RETSAT RFLNB RFX6 RGCC RGN RGS13 RGS16 RHOQ RHPN2 RILPL2 RIPK2 RIPK4 RIPOR2 RMDN2 RMDN3 RNASE2 RND1 RNF125 RNF128 RNF144B RNF149 RNF157 RNF186 RNF24 RNF43 RNLS ROBO2 ROPN1L RORC RPS6KA5 RPS6KA6 RSPO3 RTP4 RUNDC3B RUNX1 S100A11 S100A12 S100A14 S100A4 S100A8 S100A9 S100G S100P SACK1B SAMD12 SAMD5 SAMSN1 SAR1B SAT2 SATB2 SCAMP5 SCARB1 SCIN SCNN1A SCP2 SDR42E1 SEL1L3 SELE SELENBP1 SELENOI SELENOP SELL SELPLG SEMA3B SEMA4A SEMA4G SEMA6A SEMA6B SEMA6D SEPSECS SERINC2 SERPINB10 SERPINB2 SERPINB8 SERPINB9 SERPINE1 SERPINE2 SESN3 SFRP4 SFXN3 SGK2 SGPP2 SGTB SH2D1B SH3BGRL2 SH3PXD2B SH3RF2 SH3YL1 SHBG SI SIAE SIDT1 SIGLEC10 SIGLEC5 SIGLEC7 SIGLEC9 SIPA1L3 SIRPB1 SIRPD SLA SLC10A2 SLC10A5 SLC11A1 SLC12A2 SLC13A1 SLC13A2 SLC15A1 SLC15A3 SLC16A4 SLC16A6 SLC17A4 SLC17A5 SLC18A1 SLC18A2 SLC19A3 SLC1A1 SLC1A3 SLC22A15 SLC22A23 SLC22A5 SLC23A1 SLC25A1 SLC25A15 SLC25A20 SLC25A37 SLC25A5 SLC26A2 SLC26A3 SLC27A2 SLC28A2 SLC2A12 SLC2A13 SLC2A14 SLC2A2 SLC2A3 SLC2A5 SLC30A10 SLC30A2 SLC31A2 SLC34A2 SLC34A3 SLC35A3 SLC35D1 SLC35D2 SLC35G1 SLC36A4 SLC37A1 SLC37A2 SLC37A4 SLC38A11 SLC39A4 SLC39A5 SLC39A6 SLC39A8 SLC3A1 SLC40A1 SLC44A3 SLC46A3 SLC4A4 SLC51A SLC51B SLC5A1 SLC5A11 SLC5A12 SLC5A4 SLC5A9 SLC6A19 SLC6A20 SLC6A4 SLC7A2 SLC7A5 SLC7A7 SLC7A9 SLC9A3 SLCO3A1 SLFN11 SLITRK6 SLPI SMIM24 SMPD3 SMPDL3B SNAPC1 SNX10 SOAT2 SOCS3 SOCS6 SOD2 SORD SOSTDC1 SOX6 SPATA6L SPHK1 SPI1 SPINK1 SPINK4 SPINT1 SPINT2 SPON2 SPP1 SPTLC3 SRGN SRPX2 SST SSTR1 SSX2IP ST14 ST3GAL1 ST3GAL6 ST6GALNAC1 STAP2 STARD10 STARD5 STC1 STEAP1 STEAP1B STEAP2 STEAP4 STK10 STOX1 STRBP STX11 STXBP6 SUCLG1 SUCLG2 SULT1A1 SULT1A2 SULT1B1 SULT1C2 SULT1E1 SULT2A1 SUSD2 SVIP SYT13 SYTL2 SYTL5 TAF13 TBX3 TBXAS1 TC2N TCN1 TCN2 TDP2 TDRD9 TENT5A TEX9 TFDP2 TFF3 TFPI2 TFRC TGFB1 TGFB3 THBD THBS1 THEMIS2 THRB THY1 TIAM2 TIGD2 TIMP1 TINAG TJP2 TJP3 TKFC TLDC2 TLR1 TLR2 TLR3 TLR4 TLR5 TLR8 TM4SF20 TM4SF4 TM4SF5 TM6SF1 TM6SF2 TMC4 TMC5 TMC7 TMED6 TMEM106C TMEM139 TMEM144 TMEM150B TMEM154 TMEM171 TMEM220 TMEM229A TMEM236 TMEM252 TMEM254 TMEM37 TMEM41A TMEM45A TMEM45B TMEM54 TMEM62 TMEM71 TMEM92 TMEM98 TMIGD1 TMPRSS2 TMPRSS4 TMT1B TNC TNFAIP3 TNFAIP6 TNFRSF10D TNFRSF11A TNFRSF1B TNFSF10 TNIP3 TOM1L1 TOX TOX3 TPD52 TPH1 TPRN TPST1 TREH TREM1 TRHDE TRIM14 TRIM15 TRIM2 TRIM31 TRIM40 TRPM6 TSPAN1 TSPAN12 TSPAN13 TSPAN3 TSPAN6 TSPAN8 TSPO TST TTC22 TTC38 TTC39A TTC39B TTR TUBAL3 TUFT1 TYROBP UBE2D1 UGT2A3 UGT2B10 UGT2B7 UGT3A1 UGT8 UNC5CL UNC93A UPK3A UPP1 USH1C USP2 VAV1 VCAN VIL1 VILL VIPR1 VNN2 VPS13A VSIG10 VSIG4 VSTM1 WAS WIF1 WNT2 XCR1 XDH XK XKRX XPNPEP2 XYLB ZC3H12A ZFP3 ZFP62 ZG16 ZNF223 ZNF267 ZNF3 ZNF331 ZNF415 ZNF552 ZNF57 ZNF823 ZNF91 ZSWIM5 ZZEF1

Column: mmc4.csv--x
Caption: markers, inducers and suppressors, and obtained 35 ferroptosis-related DE-Gs in NEC (Figure 3B and **Table S3**)  Table S3. Ferroptosis_DEGs, related to Figures 3 and 7
Genes (35): ACSF2 ACSL4 AKR1C3 ALOX5 CAPG CISD1 CXCL2 CYBB DDIT4 DPP4 G6PD GPX2 HIF1A HILPDA HMOX1 HNF4A IL6 LPCAT3 MYB NCF2 NNMT NOX1 NOX4 PANX1 PCK2 PTGS2 SCP2 SLC2A12 SLC2A14 SLC2A3 SLC40A1 SLC7A5 TFRC TLR4 TNFAIP3
